Paper: PMC13581396
Source: Rummagene, which extracts columns of genes from supplementary tables. Genes are given as human symbols even where the study used another organism, and not in the table's order.

Column: euag034_supplementary_data.pdf-14-Unnamed_0
Genes (8): ACTC1, MYBPC3, MYH7, MYL2, MYL3, TNNI3, TNNT2, TPM1
